Gene lists read by software from the paper's tables and supplementary files (Rummagene). Names were converted to human gene symbols, whatever the organism studied; row order is not kept.

Genes (8): APOE, CYBB, IL10, JUN, MPO, PTGS2, SPI1, TLR4
Column: ECAM2021-8861394.nxml--Gene
Caption: Salmonella pathogenicity island 1 (SPI1), and myeloperoxidase (MPO), from the PPI network were screened (**Table 2**)  The top 10 nodes in the protein-protein interaction networkTNF-αIL-10TLR4JUNIL-1BCYBBPTGS2APOESPI1MPO

Genes (100): ABCB1, ABCB11, ADAP1, ADORA3, ADRA1D, AGTR1, ALDH1A1, APOA2, APOE, ARRB2, AURKA, CALR, CASQ2, CCN1, CCR7, CDC20, CDH5, CRHBP, CRLF1, CSF1, CX3CR1, CYBB, CYP24A1, CYP27A1, CYSLTR1, DHRS9, EDA, EDN2, EGR1, F3, FAS, FCER1G, GABRG1, GPRC5A, HCK, HRH1, HSPA1A, HSPA1B, IL10, IL1B, ITGAL, JAK3, JUN, JUNB, KCNA7, KCNJ3, KIT, KL, LEP, LILRB1, LRRK2, MAPT, MC5R, MGLL, MIP, MPO, MTTP, NAMPT, NCF2, NR1D1, OPN4, PARP10, PIK3CD, PIK3R5, PIK3R6, PLA2R1, POLE2, PPARGC1B, PPP1R15A, PPP1R1B, PTGER2, PTGER4, PTGIS, PTGS2, RAC2, RBP3, RGCC, RGS2, RLBP1, RNASE1, RNASE2, RRM2, RXRG, S100A8, SCD, SCN1B, SCN4B, SERPINB7, SLC18A1, SLC29A2, SLC38A3, SLC8A3, SOD3, SPI1, SPX, TLR4, TNF, UGT3A2, VCAM1, ZFP42
Column: 8861394.f1.docx-0-Gene
Caption: The list of the 100 intersection genes  Click here for additional data file

Paper: PMC8060116
